Paper: PMC12283040
Gene lists read by software from the paper's tables and supplementary files (Rummagene). Names were converted to human gene symbols, whatever the organism studied; row order is not kept.

Column: JOMFP-29-193.nxml-Table_2-Compound
Genes (5): BAX CASP3 CASP6 CASP9 MCL1
